Paper: PMC10802290
Gene lists read by software from the paper's tables and supplementary files (Rummagene). Names were converted to human gene symbols, whatever the organism studied; row order is not kept.

Column: media-3.xlsx-BART_RRHO_all-BART_TF_NAME; media-3.xlsx-BART_RRHO_w_in_loops-BART_TF_Name
Genes (548): HNF4G, EBF2, NFYA, SETDB1, PRDM9, SMC3, NANOG, MSL1, H3-3B, EZH2, PRDM14, ATRX, RFX3, SMARCAD1, LHX6, POU3F1, IRF2, NR0B1, NSL1, ASH2L, ATF4, SMARCC1, NR5A2, SPNS1, NELFA, KLF15, PRDM13, DDX21, HMGA2, EGR1, RXRA, MAFA, IRF8, MED12, BACH2, ZIC1, HOXD11, MYF5, NPAS4, TCF7, FOXK1, TFAP2A, BHLHA15, DNMT3B, RBBP5, PITX1, NR1D1, HIRA, CHRM2, NCOR2, SATB1, STAT2, CHD7, AFF3, PAX6, NACC1, LHX3, CBX6, HOXB4, TLX1, ASCL2, ZMYND8, WIZ, BMAL1, LYL1, LHX2, SUZ12, PAX3, YY1, TRIM28, BHLHE41, GMNN, PHF19, PHIP, KDM4B, FLI1, KDM4C, ZFP57, MSX1, ONECUT1, MAFG, PROX1, IRF4, THRA, ESRRA, BATF, NOTCH1, FOXD3, SPIB, BRDT, CDK8, RFX1, HDAC3, CDK7, HIF1A, ELL3, DNMT3A, JUND, NFYB, TCF12, RCOR2, FOXA2, EED, SP1, NKX2-2, SS18, PER1, TDG, ERF, CLEC4F, THRB, NR0B2, GFI1, MED1, ERG, SUPT5H, BCL6, ATOH1, LEF1, E2F1, POLR3G, SMARCB1, HSF2, TAF3, ELF4, KAT8, CBX7, TAL1, PBX3, SIX4, SPI1, CREBBP, GFI1B, IKZF3, AR, BRD9, TGIF2, BAZ1B, DPF2, ZFPM1, POU5F1, PTF1A, H1-0, NKX3-1, NR6A1, CUX2, EP300, MECP2, CEBPG, SRF, IKZF2, SRSF2, RAG1, JARID2, HEY1, NUCKS1, RFX6, HES1, BRD4, PRDM1, TBX21, TAF10, ZFX, NR1H3, PRDM5, PARP14, DAXX, NPAS3, H2AX, KDM5A, POU3F3, ZC3H11A, TOP2B, E2F3, FOXA3, GTF2B, PAXIP1, KDM6A, OLIG2, PPARA, SMARCA4, CREB1, EHMT2, TEAD2, SFMBT1, AUTS2, RBFOX2, CAPG, HELLS, TAF7L, AEBP2, KDM5C, SOX10, MAFF, SMAD1, BRD2, NFE2L2, ARID3A, GRHL2, MSL2, RFX2, IRF3, SAP18, ZMIZ1, HSF1, NCOR1, EGR2, HNF1B, ZACN, CHD2, POLR3GL, TBX5, PRDM15, USF2, NR4A1, IRF1, STAT5A, TOP2A, IRF7, SETD1A, BCL11B, RARB, HCFC1, NR1H2, REPIN1, KDM1A, ESRRB, SMAD3, ZNF384, PHF8, ISL1, FOSB, POLR3A, ATF3, SF1, TERF2, SMARCA5, SALL1, PRDM16, PPARG, NIPBL, HMGA1, ZBTB2, GABPA, UBTF, FOXL2, GRIP1, NRDC, CDX2, MAFK, TRIM33, MAF, DDIT3, RAD21, FOXO1, JMJD6, SAP130, CHD1, DMC1, GATA4, STAT6, SMC1A, RAG2, NUP153, KLF1, KMT2D, VDR, POLR3D, BATF3, EZH1, PPARGC1A, IKZF1, HAND2, LMO2, NFIB, NR1D2, SINHCAF, HLF, MBD2, TFAP4, CRY2, CRTC2, RORC, KMT2A, MYBL1, UTF1, DICER1, AICDA, ZNF143, CBX8, CDK9, GATA1, FOXA1, GLI1, PKNOX1, ELF5, SIN3A, STAG2, AURKB, SOX9, FOXG1, PER2, RNF2, INO80, KMT2B, E2F4, JUN, PAX7, TAF9B, NCAPD3, DPY30, NEUROD2, FGFR1, CHD8, SMCHD1, NFATC1, NKX2-5, KAT2B, NFIA, TGIF1, MEF2D, STAT3, TNFSF11, KDM3A, ZBTB17, EPOP, DMRTB1, ELK3, NELFB, RORA, SALL4, CBX5, SIX2, NR3C1, CTCFL, FOXP3, FOXP1, ARID4B, TEAD4, KAT5, CEBPD, SUMO2, MBD3, ESR1, MEIS1, CTNNB1, DLX5, SMAD4, HOXC9, PHF6, JUNB, MITF, CBFB, FEZF2, NRF1, BMI1, RCOR1, NR5A1, RBPJ, PAX5, EBF1, HDAC1, STAT5B, TFAP2C, TEC, CRY1, MBD1, GTF3C1, POLR2B, ZIC2, ELF1, MTOR, HOXA13, CXXC1, CRX, PCGF6, RUNX1, KDM5B, ARID1A, CTCF, MCRS1, MYCN, NEUROG2, SIRT6, SHOX2, ONECUT2, HRAS, RUNX2, TP53, ATF2, AFF4, MEF2C, HNF4A, ESR2, SRC, CLOCK, STAT1, ZBTB16, USP16, ZKSCAN1, TEAD1, SMARCC2, HNRNPU, DGCR8, ELOB, CEBPB, MYC, GATA2, GATA6, ETS1, NKX3-2, TMPRSS4, MAZ, NEUROD1, RAP1A, PCGF2, TBP, SREBF1, NCOA2, ATF7, DMRT1, HOXD13, KMT2C, DPPA2, YAP1, ETV4, CBX2, POU2F1, KDM2A, HEXIM1, H2AZ1, KDM6B, ASXL1, TP63, TFCP2, SOX17, OSR1, LEO1, MEF2A, TET1, MTF2, XBP1, TBX19, FOXO3, EHF, MYOD1, TBX3, BHLHE40, RUNX3, NFE2, OTX2, MAPK8, TOP1, TET2, RARA, PDX1, RAD51, ASCL1, ING1, RAD23B, HOXB5, MZF1, CEBPE, PHOX2A, ERCC3, NELFE, KANSL3, POLR2A, PHC1, NFIL3, CTR9, GRHL3, EP400, TAF2, GPS2, NFATC2, INSM1, KDM2B, TCF3, NFYC, SIRT1, PRDM4, GATA3, SPIN1, LDB1, MTA2, POU3F2, TCF7L1, ETV5, RYBP, PHF5A, MLLT3, PBX1, RELA, ETV2, TAF1, KLF5, MAX, AHR, MXI1, NCAPH2, REST, SOX3, PBRM1, GTF2E2, CBX3, TFE3, MEN1, KLF4, OGT, ELK1, SOX2, TRIM63, STAG1, RBPJL, RXRG, ATF7IP, ETV6, NKX2-1, DLX3, HOXA9, MYB, AIRE, SOX4, CEBPA, KLF3, WT1, TCF4, ZFAT, MORC3, FOSL2, STAT4, SMAD2, FOXF1, HDAC2, SP7, EOMES, KDM4A, WDR5, MYOG, MAFB, TAF12, BTAF1, FOS, NKX6-1, CHD4, METTL3, USF1
